Gene lists read by software from the paper's tables and supplementary files (Rummagene). Names were converted to human gene symbols, whatever the organism studied; row order is not kept.

Genes (25): CALR, CD151, CD52, CFD, DNAJC15, DPP7, ERAP2, ERN1, FADS1, GCK, GPX7, HLA-B, HLA-C, HLA-DRB1, HRH2, KHK, LAP3, LIPA, MDM4, MICB, PARP1, RAC1, STK17B, TGFB1, UBA6
Column: 41467_2024_Article_53621.nxml-Table_1-Genea; 41467_2024_53621_MOESM4_ESM.xlsx-Data_S25-Supplementry_Data_25_Other_evidence_of_immune_involvement_for_25_prioritised_genes; 41467_2024_53621_MOESM4_ESM.xlsx-Data_S25-Unnamed_8; 41467_2024_53621_MOESM4_ESM.xlsx-Data_S25-Unnamed_24

Genes (8): AK9, CCDC137, GINS2, LAP3, MAPDA, MDM4, RAC1, UBA6
Column: 41467_2024_53621_MOESM2_ESM.pdf-4-Gene_name

Genes (7): ADAMTS7, CD151, ERAP2, GFPT1, PARP1, PBRM1, RAB27A
Column: 41467_2024_53621_MOESM2_ESM.pdf-4-Gene_name_1

Genes (1630): ABCA7, ABCD2, ABCD4, ABCF1, ABCG2, ABHD10, ABHD6, ABO, ABRACL, ABT1, ACADM, ACADVL, ACAT1, ACCS, ACER3, ACOT4, ACOX3, ACP1, ACSL5, ACSM3, ACTA2, ACTMAP, ACTR2, ACTR5, ACTR8, ACYP1, ACYP2, ADAM15, ADAM17, ADAM19, ADAMTS6, ADAMTS7, ADCY7, ADGRE1, ADH5, ADI1, ADK, ADNP, ADPRM, ADTRP, AFDN, AGA, AGMAT, AHI1, AIF1, AIF1L, AIMP1, AK9, AKAP10, AKAP11, AKAP7, AKIP1, AKIRIN1, AKR1C3, ALDH16A1, ALDH18A1, ALDH3A2, ALG8, ALOX5AP, AMDHD1, AMFR, ANAPC10, ANAPC13, ANK1, ANK3, ANKDD1A, ANKEF1, ANKH, ANKLE1, ANKRD10, ANKRD40, ANKS6, ANTKMT, ANXA11, ANXA3, ANXA5, ANXA6, AOAH, AP2M1, AP4M1, APIP, APMAP, APOBEC3G, APOBEC3H, APOL2, APOL4, APOLD1, APPL2, ARHGEF10, ARHGEF19, ARHGEF35, ARL14EP, ARL16, ARL17B, ARL4C, ARL6IP1, ARL6IP4, ARL6IP5, ARMH1, ARPC3, ARPC5, ARRB1, ARSA, ASAH2B, ASF1A, ASL, ASNSD1, ASRGL1, ATAD3B, ATF1, ATG101, ATIC, ATM, ATP1B3, ATP23, ATP5IF1, ATP5MC2, ATP5MC3, ATP5PO, ATP6V0A2, ATP6V0D1, ATP6V1E1, ATRAID, AVL9, B3GALNT1, B4GALNT3, B4GALT1, B4GALT4, B4GALT7, BACC1, BAG6, BAK1, BANF1, BBS2, BCAS4, BCKDHA, BCL2L14, BDH1, BDH2, BEGAIN, BET1, BIN1, BIRC5, BKGD, BLK, BLOC1S5, BMF, BOP1, BORCS5, BORCS7, BRD7, BRI3, BRI3BP, BRK1, BSG, BSPRY, BST2, BTN2A1, BTN3A2, C10orf95, C11orf21, C11orf24, C14orf119, C17orf75, C18orf21, C19orf53, C1QTNF6, C1orf174, C1orf216, C1orf50, C20orf204, C21orf91, C2orf15, C4orf33, C5orf34, C5orf63, C6orf62, C8orf88, C9orf78, CAB39, CACNB3, CACUL1, CALHM6, CALM3, CALR, CAMK1D, CAMK4, CAMKK2, CAMLG, CAPG, CAPN12, CAPSL, CARD8, CARHSP1, CARMIL1, CARS1, CARS2, CAST, CAT, CBLB, CBLN3, CBR1, CBR3, CBR4, CCAR2, CCDC122, CCDC134, CCDC137, CCDC138, CCDC146, CCDC15, CCDC152, CCDC163, CCDC167, CCDC174, CCDC18, CCDC25, CCDC57, CCDC66, CCDC74A, CCDC88C, CCDC91, CCHCR1, CCNA2, CCNDBP1, CCNG1, CCSER2, CCT3, CCT4, CCT8, CCZ1B, CD151, CD3E, CD47, CD52, CD59, CD6, CD8B, CDC25B, CDC42, CDC42EP3, CDC42SE2, CDC7, CDCA2, CDK10, CDK5R1, CEBPZ, CEBPZOS, CELA1, CENPK, CENPM, CENPN, CENPP, CENPQ, CENPS, CENPU, CENPW, CEP128, CEP44, CEP63, CEP72, CERK, CFAP95, CFD, CFH, CFL2, CFLAR, CGAS, CGREF1, CHCHD2, CHI3L2, CHID1, CHMP1A, CHMP2B, CHORDC1, CHPF, CHPT1, CHRNA5, CHURC1, CIAO1, CIB1, CIB2, CISD1, CISD2, CKB, CKS2, CLDN7, CLEC2B, CLN3, CLNS1A, CLSTN3, CMTM3, CMTM7, CNDP2, CNKSR1, CNOT11, CNOT6, CNOT6L, CNOT9, COA1, COA6, COA7, COA8, COG5, COG8, COL18A1, COMMD10, COPB1, COPE, COPG2, COPS6, COQ2, COQ5, CORO1B, CORO1C, COX11, COX14, COX17, COX6B1, COX7A2L, CPA5, CPNE1, CPNE7, CPPED1, CRCP, CRIPT, CRYBB2, CSNK2A2, CST7, CSTB, CTDP1, CTLA4, CTNNAL1, CTNNBL1, CTSC, CTSL, CTSS, CTSW, CTU2, CUBN, CUL3, CWC15, CYB5A, CYP4V2, D2HGDH, DAAM1, DAD1, DARS1, DCAF13, DCAKD, DCTN5, DCXR, DDRGK1, DDT, DDTL, DDX1, DDX11, DDX17, DDX42, DDX51, DDX59, DEAF1, DELE1, DEMA1, DENND6B, DEPDC1B, DHFR, DHRS4, DHRS4L2, DHRS7, DHX32, DIS3L, DIXDC1, DMAC2L, DMAP1, DNAJA1, DNAJC15, DNAJC16, DNMT1, DNPH1, DNTTIP1, DNTTIP2, DOCK8, DPEP2, DPP7, DR1, DRAM2, DRAP1, DRC8, DSCC1, DTD1, DTD2, DTWD1, DUS3L, DUSP14, DUSP16, DUT, DYRK4, EAF1, EAF2, EARS2, EBPL, ECHDC2, ECI1, EEA1, EEF1AKMT2, EEF1AKMT3, EEF1E1, EFCAB13, EFCAB7, EI24, EIF2A, EIF2AK1, EIF2B2, EIF2B3, EIF3F, EIF5A, ELMO1, ELOVL6, ELP5, EMB, EMC3, EML4, ENDOD1, ENDOG, ENO1, ENOSF1, ENTPD1, EPHX2, EPRS1, EPS8L2, EPSTI1, ERAP1, ERAP2, ERCC6L2, ERCC8, ERGIC3, ERICH1, ERN1, ERO1A, ESCO1, ESD, ESR2, ETS1, ETV7, EVI2A, EVL, EVPLL, EXOC3, EXOSC7, EYA3, F11R, F5, FAAP24, FADS1, FADS2, FAH, FAHD1, FAIM, FAIM2, FAM117B, FAM153A, FAM162A, FAM184B, FAM221A, FAM229B, FAM241A, FAM43A, FARSA, FARSB, FASTKD3, FASTKD4, FBLN5, FBXO25, FCGBP, FCRL3, FDFT1, FES, FEZ2, FHL3, FIBP, FIGNL1, FKBP11, FLVCR1, FLYWCH1, FLYWCH2, FMN1, FN3KRP, FNBP4, FOXN2, FOXRED1, FRAT2, FTSJ3, FUBP1, FZD6, G3BP2, GAA, GADD45A, GATC, GATD3, GBP3, GBP7, GCAT, GCC2, GCDH, GCFC2, GCH1, GCHFR, GCK, GCSH, GDI2, GDPD5, GEMIN7, GFI1, GFM1, GFPT1, GGNBP2, GGT1, GID8, GIMAP1, GIMAP2, GIMAP4, GIMAP5, GIMAP7, GINM1, GINS2, GLB1L2, GLDC, GLIPR1, GLIPR1L2, GLRX2, GLTP, GMIP, GNB5, GNG5, GNG8, GNGT2, GNL2, GNLY, GNPDA1, GNPTAB, GOLGA8B, GOSR2, GPC1, GPR155, GPR160, GPR180, GPR87, GPX4, GPX7, GRAMD1A, GRHPR, GRK4, GRPEL1, GSDMA, GSDMD, GSKIP, GSPT1, GSTM3, GSTM4, GSTO1, GSTP1, GTF3A, GTF3C3, GUSB, GYG1, GYPC, H1-3, H2AZ1, H2AZ2, H6PD, HACD3, HAGH, HAGHL, HAUS2, HAUS8, HAX1, HBS1L, HDAC3, HDDC2, HDGFL3, HDHD2, HEATR6, HELB, HELLS, HEMK2, HIBCH, HIGD2A, HIKESHI, HLA-A, HLA-B, HLA-C, HLA-DMA, HLA-DPA1, HLA-DQA2, HLA-DQB1, HLA-DQB2, HLA-DRA, HLA-DRB1, HLA-DRB5, HLA-E, HLA-F, HMBOX1, HMGB1, HNRNPH1, HNRNPL, HNRNPUL1, HOXB2, HOXB4, HPGD, HPS1, HRAS, HRH2, HROB, HSD17B12, HSD17B14, HSD17B4, HSD17B7, HSD3B7, HSDL2, HSP90B1, HSPA1B, HSPBAP1, HTATIP2, HVCN1, HYAL3, IAH1, IARS1, ICAM3, IFI27L1, IFI27L2, IFIT5, IFITM2, IFITM3, IFT88, IGFLR1, IGSF22, IL12RB1, IL18R1, IL1RN, IMMP2L, IMMT, IMP3, IMP4, IMPA1, INAFM1, INSIG2, INTS10, INTS13, INTS8, IQCB1, IRAK1BP1, IRF5, ISCA2, ISCU, ITGA2, ITGB3BP, ITM2C, ITPA, ITPR2, IVD, IVNS1ABP, JAKMIP1, JAKMIP2, JAML, JAZF1, JHY, KANSL1, KAT8, KCNA3, KCNK15, KCTD11, KCTD5, KDELR2, KGD4, KHK, KIAA0040, KIAA0513, KIAA1143, KIF16B, KIF2A, KIFBP, KIN, KISS1R, KLC1, KLHL18, KLHL6, KLRG1, KNOP1, KNSTRN, KPNA4, KRI1, KRR1, KRT1, KRT10, KRT72, KRTCAP3, KYAT3, LACC1, LAIR1, LAMB1, LAMTOR4, LAP3, LAPTM4B, LAX1, LCLAT1, LDHC, LDLRAP1, LENG1, LEPROT, LGALS3, LGALS9C, LIAT1, LIMD1, LIMS2, LIN52, LINC02210-CRHR1, LIPA, LIPT1, LITAF, LKAAEAR1, LMCD1, LMOD3, LONP1, LPIN1, LPXN, LRPAP1, LRPPRC, LRR1, LRRC14, LRRC23, LRRC61, LRRC75A, LRRC8C, LRRIQ3, LSM14A, LSM5, LSP1, LTA4H, LTBP3, LXN, LY86, LYPD3, LYPLAL1, LZIC, M6PR, MACF1, MAD1L1, MAF1, MAN2C1, MANBA, MANEA, MAP2K1, MAP3K12, MAP3K5, MAP4, MAPDA, MAPK13, MAPT, MARCHF2, MARCHF5, MAST2, MAST3, MBP, MCCC1, MCFD2, MCOLN2, MCUB, MDM4, ME2, MEAF6, MED16, MED19, MED21, MED8, MESP1, METTL13, METTL18, METTL26, METTL27, METTL3, METTL8, MFF, MFN1, MGMT, MGST2, MGST3, MICAL1, MICB, MICU3, MIDEAS, MIMS1, MITD1, MIX23, MKI67, MKRN1, MLF2, MLH3, MLKL, MLST8, MMAB, MMEL1, MMP24OS, MMUT, MOB1A, MORC3, MORF4L1, MORN3, MOSPD3, MPHOSPH9, MPI, MPZL2, MPZL3, MRI1, MRM2, MRPL10, MRPL12, MRPL14, MRPL19, MRPL20, MRPL21, MRPL23, MRPL28, MRPL30, MRPL34, MRPL35, MRPL36, MRPL39, MRPL42, MRPL43, MRPL48, MRPL51, MRPL53, MRPS18C, MRPS21, MRPS22, MRPS34, MRPS6, MRS2, MRTO4, MS4A6A, MSH3, MT1F, MT1X, MT2A, MT3, MTERF4, MTFMT, MTG2, MTHFS, MTRF1L, MTSS1, MTUS1, MUTYH, MVP, MXRA7, MYCBPAP, MYH11, MYOM2, MZT2A, N4BP2, NAAA, NADSYN1, NAE1, NAP1L4, NAPRT, NARF, NBEAL2, NBL1, NBPF3, NCF1, NCF2, NCF4, NCOA7, NDFIP1, NDUFA10, NDUFA12, NDUFA6, NDUFA9, NDUFAF1, NDUFAF6, NDUFAF8, NDUFB1, NDUFB3, NDUFB9, NDUFS3, NDUFS5, NDUFS8, NDUFV1, NDUFV3, NEIL2, NEK3, NELFCD, NELL2, NEMP2, NEXN, NFATC1, NFE2L3, NIBAN1, NINJ1, NINJ2, NIPAL1, NIPSNAP1, NIPSNAP3A, NIT2, NLRP2, NMB, NMD3, NME1, NME3, NME4, NME6, NMI, NMNAT3, NMRK1, NMT2, NOP16, NPAT, NPDC1, NPHP3, NPIPB2, NPRL3, NQO2, NR2F6, NRF1, NSA2, NSG1, NSUN4, NSUN6, NT5C3B, NT5DC1, NT5DC2, NTAQ1, NTPCR, NUCB1, NUCLEOLIN, NUDT18, NUDT2, NUDT22, NUDT4, NUDT8, NUF2, NUP107, NUTF2, NXPE3, OCEL1, OMA1, ORAI1, ORAI2, ORMDL3, OSGIN2, OSTF1, OXLD1, OXNAD1, P2RX4, P4HA2, PAAF1, PABPC4, PACC1, PADI4, PAFAH2, PAK4, PAN3, PANK4, PARK7, PARP1, PARP14, PASK, PAX8, PBRM1, PCBP2, PCCB, PCGF2, PCM1, PCNX4, PCYOX1L, PDE4A, PDE9A, PDHB, PDIA6, PDLIM1, PDLIM4, PDS5B, PEAK1, PEPD, PER3, PEX11G, PEX5, PEX6, PFDN1, PFN2, PGAP6, PGD, PGGT1B, PGPEP1, PHF5A, PHGDH, PHLDA2, PHLDB3, PHOSPHO2, PHPT1, PI16, PIDD1, PIGC, PIGF, PIGH, PIGP, PIGT, PIGV, PIK3IP1, PILRB, PIM1, PIP4K2A, PKIA, PKN3, PLA2G4C, PLAAT3, PLAC8, PLCB2, PLCE1, PLEC, PLEK, PLEKHA1, PLEKHH2, PLEKHN1, PLGRKT, PLPP2, PLPP7, PLTP, PMPCA, PNO1, PNPT1, POC1A, POGLUT3, POLA2, POLDIP3, POLE4, POLI, POLR1D, POLR1E, POLR1H, POLR2D, POLR2E, POLR2I, POMZP3, POP5, PPA1, PPA2, PPAT, PPIA, PPIE, PPIL3, PPIP5K2, PPM1M, PPP1CB, PPP1R14B, PPP1R15A, PPP1R18, PPP2R1A, PPP2R2D, PPP2R3C, PPP2R5C, PPP3CC, PPP4R2, PPP5C, PPT1, PPWD1, PRDX5, PRDX6, PRELID1, PRELID3B, PREX1, PRH1, PRKAG1, PRKCB, PRKD3, PRMT2, PRMT7, PROB1, PRPF31, PRPF40A, PRPF6, PRPSAP2, PRR11, PRXL2A, PSAP, PSMA4, PSMB1, PSMB3, PSMB5, PSMB9, PSMD13, PSMF1, PSMG1, PSTPIP1, PTBP2, PTER, PTGER4, PTGIR, PTGR2, PTGR3, PTK2B, PTMA, PTPN4, PUS1, PWP1, PWP2, PYCR3, PYROXD1, QDPR, QPRT, QRICH1, QSOX1, RAB27A, RAB27B, RAB29, RAB2A, RAB33B, RAB6B, RABAC1, RABEPK, RABGGTA, RABGGTB, RAC1, RAD51C, RAD54L2, RAI1, RAMP1, RAP1GDS1, RASGRF2, RBAK-RBAKDN, RBCK1, RBL2, RBM11, RBM23, RBM43, RBM6, RBMS1, RCHY1, RCN1, RCSD1, REEP3, REEP4, RETREG1, RETREG2, REV1, REX1BD, RFT1, RFWD3, RGS14, RGS19, RHNO1, RHOC, RHOD, RHOF, RIBC2, RIMKLA, RINL, RMI2, RMND1, RNASEH2C, RNASET2, RNF175, RNF24, RNF5, RNH1, RNPS1, ROBO3, ROM1, RPA3, RPAP3, RPL11, RPL12, RPL14, RPL27A, RPL28, RPL41, RPL8, RPL9, RPLP0, RPN1, RPRD2, RPS10, RPS11, RPS16, RPS17, RPS18, RPS23, RPS25, RPS26, RPS3, RPS5, RPS6, RPS6KB2, RPS9, RPSA, RPTOR, RRP7A, RSL24D1, RSU1, RTL10, RTN4IP1, RUVBL1, RWDD2B, RWDD4, S100A11, S100A13, S100B, S100P, S1PR2, SAAL1, SAMD3, SAMM50, SAR1A, SAT2, SAXO2, SAYSD1, SCAND1, SCCPDH, SCD5, SCGB3A1, SCIMP, SCRN2, SDC4, SDCCAG8, SDHC, SDK2, SDSL, SELENOM, SEMA4D, SENP2, SENP7, SEPHS2, SEPTIN10, SERHL2, SERINC5, SERPINB1, SERPINB6, SERPINB8, SERPINB9, SERPINE2, SERPINF1, SESN1, SESTD1, SETD4, SETD9, SF1, SF3A3, SFI1, SFXN2, SGF29, SGK1, SGTB, SH2D3C, SH3BP5, SH3BP5L, SH3GLB1, SH3YL1, SHISA5, SHKBP1, SHMT1, SIRAL2, SIRPG, SIVA1, SKAP2, SKP1, SLAMF7, SLC11A2, SLC16A4, SLC18B1, SLC1A4, SLC22A5, SLC25A1, SLC25A24, SLC25A26, SLC25A29, SLC25A39, SLC27A2, SLC2A1, SLC2A14, SLC35A1, SLC35B4, SLC35F3, SLC35G2, SLC38A1, SLC4A1AP, SLC4A7, SLFN5, SLX9, SMAD5, SMARCB1, SMC1B, SMC2, SMC4, SMC6, SMCO4, SMDT1, SMIM10L1, SMIM19, SMIM20, SMIM26, SNAP29, SNAPC1, SNAPC4, SNCA, SNRNP27, SNRPC, SNRPD2, SNU13, SNUPN, SNX16, SP110, SP140, SP2, SPACA6, SPAG7, SPATA20, SPATA33, SPATC1L, SPCS1, SPCS3, SPG21, SPN, SPNS1, SPRYD4, SPSB2, SPTLC2, SQOR, SRA1, SRBD1, SRD5A3, SRGAP2C, SRGN, SRI, SRP14, SRP19, SRP54, SRP72, SRPRB, SRR, SRRM1, SRSF6, SSBP4, SSR3, ST13, ST3GAL5, ST6GALNAC1, STAM, STAP2, STARD5, STIMATE, STK17A, STK17B, STK32C, STK39, STMN1, STMN3, STMP1, STX4, STXBP2, STYXL1, SUCLG2, SULF2, SUMF2, SUPT3H, SUPT4H1, SUPV3L1, SURF1, SUSD3, SYCE1L, SYNGR1, SYNM, SYTL3, TACC1, TACC3, TAF1B, TAF8, TAMM41, TAP2, TAPBP, TAPBPL, TBC1D17, TBCA, TBCD, TBCK, TCEA2, TCIRG1, TCTN3, TEDC1, TEN1, TESC, TESPA1, TFAP4, TFB1M, TGFB1, TGFB1I1, THEM4, THEMIS2, THUMPD3, THYN1, TIAM2, TIFA, TIMCC, TIMELESS, TIMM10, TIMM13, TIPRL, TKT, TLE4, TLK1, TM9SF4, TMA16, TMBIM4, TMC4, TMED9, TMEM106B, TMEM106C, TMEM120A, TMEM120B, TMEM121, TMEM126A, TMEM140, TMEM141, TMEM143, TMEM156, TMEM177, TMEM204, TMEM230, TMEM258, TMEM273, TMEM33, TMEM41B, TMEM44, TMEM45A, TMEM45B, TMEM50A, TMEM50B, TMEM52, TMEM80, TMEM87B, TMEM9, TMEM9B, TMOD1, TMPRSS6, TNFRSF14, TNFRSF18, TNFSF13B, TOGARAM2, TOMM7, TOP1MT, TOR3A, TOX4, TP53I13, TPD52, TPGS2, TPI1, TPM1, TPMT, TPP2, TPRA1, TRA2A, TRABD2A, TRAPPC2L, TRAPPC4, TRAT1, TRIM13, TRIM23, TRIM38, TRIM4, TRIP6, TRIT1, TRMT10B, TRMT112, TRMT61B, TRNT1, TSEN2, TSEN34, TSFM, TSG101, TSGA10, TSHR, TSLIG3B, TSLP, TSPAN32, TSPAN4, TSPYL1, TSTD1, TTC32, TTC38, TTC39B, TTC9C, TTF2, TUBA1B, TUBE1, TUBGCP4, TUFM, TWF2, TWSG1, TXN2, TXNL4A, TYMP, TYMS, TYW1B, U2AF1, U2AF1L4, UBA6, UBALD2, UBASH3A, UBE2D3, UBE2E2, UBE2F, UBE2L3, UBE2Z, UBE3B, UBE4B, UBR7, UBXN6, UCHL3, UCP2, UFSP2, UGDH, ULK4, UNC50, UPF3A, UQCC2, UQCC6, UQCRH, UROS, USP14, USP39, USP44, USP53, VAMP1, VAMP2, VAMP4, VAMP5, VAMP8, VARS2, VASP, VCL, VEZT, VMA12, VMA22, VPS16, VPS28, VPS29, VRK3, VWDE, WARS1, WASF2, WASHC3, WBP1L, WDHD1, WDR18, WDR4, WDR41, WDR46, WDR83OS, WDSUB1, WIPI2, WRAP73, XAB2, XBP1, XKR9, XPNPEP3, XRCC1, XRRA1, XYLT2, YBEY, YBX3, YEATS4, YIPF4, YIPF5, YWHAH, ZAP70, ZBTB25, ZBTB32, ZC2HC1A, ZC3H8, ZC3HAV1, ZCRB1, ZDHHC2, ZFAND2A, ZFP57, ZFP82, ZFYVE19, ZNF100, ZNF141, ZNF155, ZNF160, ZNF215, ZNF257, ZNF266, ZNF302, ZNF34, ZNF354A, ZNF429, ZNF492, ZNF502, ZNF506, ZNF544, ZNF552, ZNF561, ZNF573, ZNF584, ZNF587, ZNF587B, ZNF589, ZNF593, ZNF638, ZNF677, ZNF684, ZNF718, ZNF738, ZNF749, ZNF765, ZNF77, ZNF773, ZNF783, ZNF79, ZNF793, ZNF83, ZNF846, ZNF85, ZNF880, ZNHIT3, ZNRF1, ZP3, ZRANB3, ZSCAN18
Column: 41467_2024_53621_MOESM4_ESM.xlsx-Data_S1-Unnamed_6

Genes (1627): ABCA7, ABCD2, ABCD4, ABCF1, ABCG2, ABHD10, ABHD6, ABO, ABRACL, ABT1, ACADM, ACADVL, ACAT1, ACCS, ACER3, ACOT4, ACOX3, ACP1, ACSL5, ACSM3, ACTA2, ACTMAP, ACTR2, ACTR5, ACTR8, ACYP1, ACYP2, ADAM15, ADAM17, ADAM19, ADAMTS6, ADAMTS7, ADCY7, ADGRE1, ADH5, ADI1, ADK, ADNP, ADPRM, ADTRP, AFDN, AGA, AGMAT, AHI1, AIF1, AIF1L, AIMP1, AK9, AKAP10, AKAP11, AKAP7, AKIP1, AKIRIN1, AKR1C3, ALDH16A1, ALDH18A1, ALDH3A2, ALG8, ALOX5AP, AMDHD1, AMFR, ANAPC10, ANAPC13, ANK1, ANK3, ANKDD1A, ANKEF1, ANKH, ANKLE1, ANKRD10, ANKRD40, ANKS6, ANTKMT, ANXA11, ANXA3, ANXA5, ANXA6, AOAH, AP2M1, AP4M1, APIP, APMAP, APOBEC3G, APOBEC3H, APOL2, APOL4, APOLD1, APPL2, ARHGEF10, ARHGEF19, ARHGEF35, ARL14EP, ARL16, ARL17B, ARL4C, ARL6IP1, ARL6IP4, ARL6IP5, ARMH1, ARPC3, ARPC5, ARRB1, ARSA, ASAH2B, ASF1A, ASL, ASNSD1, ASRGL1, ATAD3B, ATF1, ATG101, ATIC, ATM, ATP1B3, ATP23, ATP5IF1, ATP5MC2, ATP5MC3, ATP5PO, ATP6V0A2, ATP6V0D1, ATP6V1E1, ATRAID, AVL9, B3GALNT1, B4GALNT3, B4GALT1, B4GALT4, B4GALT7, BACC1, BAG6, BAK1, BANF1, BBS2, BCAS4, BCKDHA, BCL2L14, BDH1, BDH2, BEGAIN, BET1, BIN1, BIRC5, BKGD, BLK, BLOC1S5, BMF, BOP1, BORCS5, BORCS7, BRD7, BRI3, BRI3BP, BRK1, BSG, BSPRY, BST2, BTN2A1, BTN3A2, C10orf95, C11orf21, C11orf24, C14orf119, C17orf75, C18orf21, C19orf53, C1QTNF6, C1orf174, C1orf216, C1orf50, C20orf204, C21orf91, C2orf15, C4orf33, C5orf34, C5orf63, C6orf62, C8orf88, C9orf78, CAB39, CACNB3, CACUL1, CALHM6, CALM3, CALR, CAMK1D, CAMK4, CAMKK2, CAMLG, CAPG, CAPN12, CAPSL, CARD8, CARHSP1, CARMIL1, CARS1, CARS2, CAST, CAT, CBLB, CBLN3, CBR1, CBR3, CBR4, CCAR2, CCDC122, CCDC134, CCDC137, CCDC138, CCDC146, CCDC15, CCDC152, CCDC163, CCDC167, CCDC174, CCDC18, CCDC25, CCDC57, CCDC66, CCDC74A, CCDC88C, CCDC91, CCHCR1, CCNA2, CCNDBP1, CCNG1, CCSER2, CCT3, CCT4, CCT8, CCZ1B, CD151, CD3E, CD47, CD52, CD59, CD6, CD8B, CDC25B, CDC42, CDC42EP3, CDC42SE2, CDC7, CDCA2, CDK10, CDK5R1, CEBPZ, CEBPZOS, CELA1, CENPK, CENPM, CENPN, CENPP, CENPQ, CENPS, CENPU, CENPW, CEP128, CEP44, CEP63, CEP72, CERK, CFAP95, CFD, CFH, CFL2, CFLAR, CGAS, CGREF1, CHCHD2, CHI3L2, CHID1, CHMP1A, CHMP2B, CHORDC1, CHPF, CHPT1, CHRNA5, CHURC1, CIAO1, CIB1, CIB2, CISD1, CISD2, CKB, CKS2, CLDN7, CLEC2B, CLN3, CLNS1A, CLSTN3, CMTM3, CMTM7, CNDP2, CNKSR1, CNOT11, CNOT6, CNOT6L, CNOT9, COA1, COA6, COA7, COA8, COG5, COG8, COL18A1, COMMD10, COPB1, COPE, COPG2, COPS6, COQ2, COQ5, CORO1B, CORO1C, COX11, COX14, COX17, COX6B1, COX7A2L, CPA5, CPNE1, CPNE7, CPPED1, CRCP, CRIPT, CRYBB2, CSNK2A2, CST7, CSTB, CTDP1, CTLA4, CTNNAL1, CTNNBL1, CTSC, CTSL, CTSS, CTSW, CTU2, CUBN, CUL3, CWC15, CYB5A, CYP4V2, D2HGDH, DAAM1, DAD1, DARS1, DCAF13, DCAKD, DCTN5, DCXR, DDRGK1, DDT, DDTL, DDX1, DDX11, DDX17, DDX42, DDX51, DDX59, DEAF1, DELE1, DEMA1, DENND6B, DEPDC1B, DHFR, DHRS4, DHRS4L2, DHRS7, DHX32, DIS3L, DIXDC1, DMAC2L, DMAP1, DNAJA1, DNAJC15, DNAJC16, DNMT1, DNPH1, DNTTIP1, DNTTIP2, DOCK8, DPEP2, DPP7, DR1, DRAM2, DRAP1, DRC8, DSCC1, DTD1, DTD2, DTWD1, DUS3L, DUSP14, DUSP16, DUT, DYRK4, EAF1, EAF2, EARS2, EBPL, ECHDC2, ECI1, EEA1, EEF1AKMT2, EEF1AKMT3, EEF1E1, EFCAB13, EFCAB7, EI24, EIF2A, EIF2AK1, EIF2B2, EIF2B3, EIF3F, EIF5A, ELMO1, ELOVL6, ELP5, EMB, EMC3, EML4, ENDOD1, ENDOG, ENO1, ENOSF1, ENTPD1, EPHX2, EPRS1, EPS8L2, EPSTI1, ERAP1, ERAP2, ERCC6L2, ERCC8, ERGIC3, ERICH1, ERN1, ERO1A, ESCO1, ESD, ESR2, ETS1, ETV7, EVI2A, EVL, EVPLL, EXOC3, EXOSC7, EYA3, F11R, F5, FAAP24, FADS1, FADS2, FAH, FAHD1, FAIM, FAIM2, FAM117B, FAM153A, FAM162A, FAM184B, FAM221A, FAM229B, FAM241A, FAM43A, FARSA, FARSB, FASTKD3, FASTKD4, FBLN5, FBXO25, FCGBP, FCRL3, FDFT1, FES, FEZ2, FHL3, FIBP, FIGNL1, FKBP11, FLVCR1, FLYWCH1, FLYWCH2, FMN1, FN3KRP, FNBP4, FOXN2, FOXRED1, FRAT2, FTSJ3, FUBP1, FZD6, G3BP2, GAA, GADD45A, GATC, GATD3, GBP3, GBP7, GCAT, GCC2, GCDH, GCFC2, GCH1, GCHFR, GCK, GCSH, GDI2, GDPD5, GEMIN7, GFI1, GFM1, GFPT1, GGNBP2, GGT1, GID8, GIMAP1, GIMAP2, GIMAP4, GIMAP5, GIMAP7, GINM1, GINS2, GLB1L2, GLDC, GLIPR1, GLIPR1L2, GLRX2, GLTP, GMIP, GNB5, GNG5, GNG8, GNGT2, GNL2, GNLY, GNPDA1, GNPTAB, GOLGA8B, GOSR2, GPC1, GPR155, GPR160, GPR180, GPR87, GPX4, GPX7, GRAMD1A, GRHPR, GRK4, GRPEL1, GSDMA, GSDMD, GSKIP, GSPT1, GSTM3, GSTM4, GSTO1, GSTP1, GTF3A, GTF3C3, GUSB, GYG1, GYPC, H1-3, H2AZ1, H2AZ2, H6PD, HACD3, HAGH, HAGHL, HAUS2, HAUS8, HAX1, HBS1L, HDAC3, HDDC2, HDGFL3, HDHD2, HEATR6, HELB, HELLS, HEMK2, HIBCH, HIGD2A, HIKESHI, HLA-A, HLA-B, HLA-C, HLA-DMA, HLA-DPA1, HLA-DQA2, HLA-DQB1, HLA-DQB2, HLA-DRA, HLA-DRB1, HLA-DRB5, HLA-E, HLA-F, HMBOX1, HMGB1, HNRNPH1, HNRNPL, HNRNPUL1, HOXB2, HOXB4, HPGD, HPS1, HRAS, HRH2, HROB, HSD17B12, HSD17B14, HSD17B4, HSD17B7, HSD3B7, HSDL2, HSP90B1, HSPA1B, HSPBAP1, HTATIP2, HVCN1, HYAL3, IAH1, IARS1, ICAM3, IFI27L1, IFI27L2, IFIT5, IFITM2, IFITM3, IFT88, IGFLR1, IGSF22, IL12RB1, IL18R1, IL1RN, IMMP2L, IMMT, IMP3, IMP4, IMPA1, INAFM1, INSIG2, INTS10, INTS13, INTS8, IQCB1, IRAK1BP1, IRF5, ISCA2, ISCU, ITGA2, ITGB3BP, ITM2C, ITPA, ITPR2, IVD, IVNS1ABP, JAKMIP1, JAKMIP2, JAML, JAZF1, JHY, KANSL1, KAT8, KCNA3, KCNK15, KCTD11, KCTD5, KDELR2, KGD4, KHK, KIAA0040, KIAA0513, KIAA1143, KIF16B, KIF2A, KIFBP, KIN, KISS1R, KLC1, KLHL18, KLHL6, KLRG1, KNOP1, KNSTRN, KPNA4, KRI1, KRR1, KRT1, KRT10, KRT72, KRTCAP3, KYAT3, LACC1, LAIR1, LAMB1, LAMTOR4, LAP3, LAPTM4B, LAX1, LCLAT1, LDHC, LDLRAP1, LENG1, LEPROT, LGALS3, LGALS9C, LIAT1, LIMD1, LIMS2, LIN52, LINC02210-CRHR1, LIPA, LIPT1, LITAF, LKAAEAR1, LMCD1, LMOD3, LONP1, LPIN1, LPXN, LRPAP1, LRPPRC, LRR1, LRRC14, LRRC23, LRRC61, LRRC75A, LRRC8C, LRRIQ3, LSM14A, LSM5, LSP1, LTA4H, LTBP3, LXN, LY86, LYPD3, LYPLAL1, LZIC, M6PR, MACF1, MAD1L1, MAF1, MAN2C1, MANBA, MANEA, MAP2K1, MAP3K12, MAP3K5, MAP4, MAPDA, MAPK13, MAPT, MAST2, MAST3, MBP, MCCC1, MCFD2, MCOLN2, MCUB, MDM4, ME2, MEAF6, MED16, MED19, MED21, MED8, MESP1, METTL13, METTL18, METTL26, METTL27, METTL3, METTL8, MFF, MFN1, MGMT, MGST2, MGST3, MICAL1, MICB, MICU3, MIDEAS, MIMS1, MITD1, MIX23, MKI67, MKRN1, MLF2, MLH3, MLKL, MLST8, MMAB, MMEL1, MMP24OS, MMUT, MOB1A, MORC3, MORF4L1, MORN3, MOSPD3, MPHOSPH9, MPI, MPZL2, MPZL3, MRI1, MRM2, MRPL10, MRPL12, MRPL14, MRPL19, MRPL20, MRPL21, MRPL23, MRPL28, MRPL30, MRPL34, MRPL35, MRPL36, MRPL39, MRPL42, MRPL43, MRPL48, MRPL51, MRPL53, MRPS18C, MRPS21, MRPS22, MRPS34, MRPS6, MRS2, MRTO4, MS4A6A, MSH3, MT1F, MT1X, MT2A, MT3, MTERF4, MTFMT, MTG2, MTHFS, MTRF1L, MTSS1, MTUS1, MUTYH, MVP, MXRA7, MYCBPAP, MYH11, MYOM2, MZT2A, N4BP2, NAAA, NADSYN1, NAE1, NAP1L4, NAPRT, NARF, NBEAL2, NBL1, NBPF3, NCF1, NCF2, NCF4, NCOA7, NDFIP1, NDUFA10, NDUFA12, NDUFA6, NDUFA9, NDUFAF1, NDUFAF6, NDUFAF8, NDUFB1, NDUFB3, NDUFB9, NDUFS3, NDUFS5, NDUFS8, NDUFV1, NDUFV3, NEIL2, NEK3, NELFCD, NELL2, NEMP2, NEXN, NFATC1, NFE2L3, NIBAN1, NINJ1, NINJ2, NIPAL1, NIPSNAP1, NIPSNAP3A, NIT2, NLRP2, NMB, NMD3, NME1, NME3, NME4, NME6, NMI, NMNAT3, NMRK1, NMT2, NOP16, NPAT, NPDC1, NPHP3, NPIPB2, NPRL3, NQO2, NR2F6, NRF1, NSA2, NSG1, NSUN4, NSUN6, NT5C3B, NT5DC1, NT5DC2, NTAQ1, NTPCR, NUCB1, NUCLEOLIN, NUDT18, NUDT2, NUDT22, NUDT4, NUDT8, NUF2, NUP107, NUTF2, NXPE3, OCEL1, OMA1, ORAI1, ORAI2, ORMDL3, OSGIN2, OSTF1, OXLD1, OXNAD1, P2RX4, P4HA2, PAAF1, PABPC4, PACC1, PADI4, PAFAH2, PAK4, PAN3, PANK4, PARK7, PARP1, PARP14, PASK, PAX8, PBRM1, PCBP2, PCCB, PCGF2, PCM1, PCNX4, PCYOX1L, PDE4A, PDE9A, PDHB, PDIA6, PDLIM1, PDLIM4, PDS5B, PEAK1, PEPD, PER3, PEX11G, PEX5, PEX6, PFDN1, PFN2, PGAP6, PGD, PGGT1B, PGPEP1, PHF5A, PHGDH, PHLDA2, PHLDB3, PHOSPHO2, PHPT1, PI16, PIDD1, PIGC, PIGF, PIGH, PIGP, PIGT, PIGV, PIK3IP1, PILRB, PIM1, PIP4K2A, PKIA, PKN3, PLA2G4C, PLAAT3, PLAC8, PLCB2, PLCE1, PLEC, PLEK, PLEKHA1, PLEKHH2, PLEKHN1, PLGRKT, PLPP2, PLPP7, PLTP, PMPCA, PNO1, PNPT1, POC1A, POGLUT3, POLA2, POLDIP3, POLE4, POLI, POLR1D, POLR1E, POLR1H, POLR2D, POLR2E, POLR2I, POMZP3, POP5, PPA1, PPA2, PPAT, PPIA, PPIE, PPIL3, PPIP5K2, PPM1M, PPP1CB, PPP1R14B, PPP1R15A, PPP1R18, PPP2R1A, PPP2R2D, PPP2R3C, PPP2R5C, PPP3CC, PPP4R2, PPP5C, PPT1, PPWD1, PRDX5, PRDX6, PRELID1, PRELID3B, PREX1, PRH1, PRKAG1, PRKCB, PRKD3, PRMT2, PRMT7, PROB1, PRPF31, PRPF40A, PRPF6, PRPSAP2, PRR11, PRXL2A, PSAP, PSMA4, PSMB1, PSMB3, PSMB5, PSMB9, PSMD13, PSMF1, PSMG1, PSTPIP1, PTBP2, PTER, PTGER4, PTGIR, PTGR2, PTGR3, PTK2B, PTMA, PTPN4, PUS1, PWP1, PWP2, PYCR3, PYROXD1, QDPR, QPRT, QRICH1, QSOX1, RAB27A, RAB27B, RAB29, RAB2A, RAB33B, RAB6B, RABAC1, RABEPK, RABGGTA, RABGGTB, RAC1, RAD51C, RAD54L2, RAI1, RAMP1, RAP1GDS1, RASGRF2, RBAK-RBAKDN, RBCK1, RBL2, RBM11, RBM23, RBM43, RBM6, RBMS1, RCHY1, RCN1, RCSD1, REEP3, REEP4, RETREG1, RETREG2, REV1, REX1BD, RFT1, RFWD3, RGS14, RGS19, RHNO1, RHOC, RHOD, RHOF, RIBC2, RIMKLA, RINL, RMI2, RMND1, RNASEH2C, RNASET2, RNF175, RNF24, RNF5, RNH1, RNPS1, ROBO3, ROM1, RPA3, RPAP3, RPL11, RPL12, RPL14, RPL27A, RPL28, RPL41, RPL8, RPL9, RPLP0, RPN1, RPRD2, RPS10, RPS11, RPS16, RPS17, RPS18, RPS23, RPS25, RPS26, RPS3, RPS5, RPS6, RPS6KB2, RPS9, RPSA, RPTOR, RRP7A, RSL24D1, RSU1, RTL10, RTN4IP1, RUVBL1, RWDD2B, RWDD4, S100A11, S100A13, S100B, S100P, S1PR2, SAAL1, SAMD3, SAMM50, SAR1A, SAT2, SAXO2, SAYSD1, SCAND1, SCCPDH, SCD5, SCGB3A1, SCIMP, SCRN2, SDC4, SDCCAG8, SDHC, SDK2, SDSL, SELENOM, SEMA4D, SENP2, SENP7, SEPHS2, SERHL2, SERINC5, SERPINB1, SERPINB6, SERPINB8, SERPINB9, SERPINE2, SERPINF1, SESN1, SESTD1, SETD4, SETD9, SF1, SF3A3, SFI1, SFXN2, SGF29, SGK1, SGTB, SH2D3C, SH3BP5, SH3BP5L, SH3GLB1, SH3YL1, SHISA5, SHKBP1, SHMT1, SIRAL2, SIRPG, SIVA1, SKAP2, SKP1, SLAMF7, SLC11A2, SLC16A4, SLC18B1, SLC1A4, SLC22A5, SLC25A1, SLC25A24, SLC25A26, SLC25A29, SLC25A39, SLC27A2, SLC2A1, SLC2A14, SLC35A1, SLC35B4, SLC35F3, SLC35G2, SLC38A1, SLC4A1AP, SLC4A7, SLFN5, SLX9, SMAD5, SMARCB1, SMC1B, SMC2, SMC4, SMC6, SMCO4, SMDT1, SMIM10L1, SMIM19, SMIM20, SMIM26, SNAP29, SNAPC1, SNAPC4, SNCA, SNRNP27, SNRPC, SNRPD2, SNU13, SNUPN, SNX16, SP110, SP140, SP2, SPACA6, SPAG7, SPATA20, SPATA33, SPATC1L, SPCS1, SPCS3, SPG21, SPN, SPNS1, SPRYD4, SPSB2, SPTLC2, SQOR, SRA1, SRBD1, SRD5A3, SRGAP2C, SRGN, SRI, SRP14, SRP19, SRP54, SRP72, SRPRB, SRR, SRRM1, SRSF6, SSBP4, SSR3, ST13, ST3GAL5, ST6GALNAC1, STAM, STAP2, STARD5, STIMATE, STK17A, STK17B, STK32C, STK39, STMN1, STMN3, STMP1, STX4, STXBP2, STYXL1, SUCLG2, SULF2, SUMF2, SUPT3H, SUPT4H1, SUPV3L1, SURF1, SUSD3, SYCE1L, SYNGR1, SYNM, SYTL3, TACC1, TACC3, TAF1B, TAF8, TAMM41, TAP2, TAPBP, TAPBPL, TBC1D17, TBCA, TBCD, TBCK, TCEA2, TCIRG1, TCTN3, TEDC1, TEN1, TESC, TESPA1, TFAP4, TFB1M, TGFB1, TGFB1I1, THEM4, THEMIS2, THUMPD3, THYN1, TIAM2, TIFA, TIMCC, TIMELESS, TIMM10, TIMM13, TIPRL, TKT, TLE4, TLK1, TM9SF4, TMA16, TMBIM4, TMC4, TMED9, TMEM106B, TMEM106C, TMEM120A, TMEM120B, TMEM121, TMEM126A, TMEM140, TMEM141, TMEM143, TMEM156, TMEM177, TMEM204, TMEM230, TMEM258, TMEM273, TMEM33, TMEM41B, TMEM44, TMEM45A, TMEM45B, TMEM50A, TMEM50B, TMEM52, TMEM80, TMEM87B, TMEM9, TMEM9B, TMOD1, TMPRSS6, TNFRSF14, TNFRSF18, TNFSF13B, TOGARAM2, TOMM7, TOP1MT, TOR3A, TOX4, TP53I13, TPD52, TPGS2, TPI1, TPM1, TPMT, TPP2, TPRA1, TRA2A, TRABD2A, TRAPPC2L, TRAPPC4, TRAT1, TRIM13, TRIM23, TRIM38, TRIM4, TRIP6, TRIT1, TRMT10B, TRMT112, TRMT61B, TRNT1, TSEN2, TSEN34, TSFM, TSG101, TSGA10, TSHR, TSLIG3B, TSLP, TSPAN32, TSPAN4, TSPYL1, TSTD1, TTC32, TTC38, TTC39B, TTC9C, TTF2, TUBA1B, TUBE1, TUBGCP4, TUFM, TWF2, TWSG1, TXN2, TXNL4A, TYMP, TYMS, TYW1B, U2AF1, U2AF1L4, UBA6, UBALD2, UBASH3A, UBE2D3, UBE2E2, UBE2F, UBE2L3, UBE2Z, UBE3B, UBE4B, UBR7, UBXN6, UCHL3, UCP2, UFSP2, UGDH, ULK4, UNC50, UPF3A, UQCC2, UQCC6, UQCRH, UROS, USP14, USP39, USP44, USP53, VAMP1, VAMP2, VAMP4, VAMP5, VAMP8, VARS2, VASP, VCL, VEZT, VMA12, VMA22, VPS16, VPS28, VPS29, VRK3, VWDE, WARS1, WASF2, WASHC3, WBP1L, WDHD1, WDR18, WDR4, WDR41, WDR46, WDR83OS, WDSUB1, WIPI2, WRAP73, XAB2, XBP1, XKR9, XPNPEP3, XRCC1, XRRA1, XYLT2, YBEY, YBX3, YEATS4, YIPF4, YIPF5, YWHAH, ZAP70, ZBTB25, ZBTB32, ZC2HC1A, ZC3H8, ZC3HAV1, ZCRB1, ZDHHC2, ZFAND2A, ZFP57, ZFP82, ZFYVE19, ZNF100, ZNF141, ZNF155, ZNF160, ZNF215, ZNF257, ZNF266, ZNF302, ZNF34, ZNF354A, ZNF429, ZNF492, ZNF502, ZNF506, ZNF544, ZNF552, ZNF561, ZNF573, ZNF584, ZNF587, ZNF587B, ZNF589, ZNF593, ZNF638, ZNF677, ZNF684, ZNF718, ZNF738, ZNF749, ZNF765, ZNF77, ZNF773, ZNF783, ZNF79, ZNF793, ZNF83, ZNF846, ZNF85, ZNF880, ZNHIT3, ZNRF1, ZP3, ZRANB3, ZSCAN18
Column: 41467_2024_53621_MOESM4_ESM.xlsx-Data_S2-Unnamed_6

Paper: PMC11519452 (part 1 of 2)
